Paper: PMC6507369
Source: Rummagene, which extracts columns of genes from supplementary tables. Genes are given as human symbols even where the study used another organism, and not in the table's order.

Column: ol-17-06-5536.nxml--Unnamed_0
Caption: positive (Fig. 1B). The Cox univariate regression and multivariate regression parameters are presented in **Table I**  Cox univariate and multivariate regression of genes involvedGeneWDR54RPL26L1PSMC1SRPXSMSMTFMTCNFNCLEC10ALRRC38RAB24PTPN9ZNF266CIITAIL1RAPENSG00000261408ENSG00000261777ENSG00000265206
Genes (14): MTFMT, ZNF266, PTPN9, RAB24, WDR54, RPL26L1, LRRC38, CNFN, SMS, CLEC10A, SRPX, IL1RAP, PSMC1, CIITA
